Paper: PMC13705943
Source: Rummagene, which extracts columns of genes from supplementary tables. Genes are given as human symbols even where the study used another organism, and not in the table's order.

Column: v1.xml-Table_1-Code; v1.xml-Table_3-Code
Genes (11): C2, C3, C4A, C5, C6, C7, C9, CD80, ENPP3, NDUFA2, PLEKHM1
